Paper: PMC7588847
Source: Rummagene, which extracts columns of genes from supplementary tables. Genes are given as human symbols even where the study used another organism, and not in the table's order.

Column: hpr-8-2-8929.nxml--Name
Caption: of experience since graduation is 21.2, and their average weekly workload is 53 hours (**Table 1**)  Characteristics of participantsD1D2D3D4D5D6D7D8D9D10
Genes (6): ACKR2 CENPX DIO2 DIO3 MAB21L3 UBA7
